Paper: PMC13590601
Source: Rummagene, which extracts columns of genes from supplementary tables. Genes are given as human symbols even where the study used another organism, and not in the table's order.

Column: 41467_2026_76837_MOESM4_ESM.xlsx-Fig_5-Figure_5A_B_DE_expression_in_Neurons
Genes (37): BTBD9, CCN2, CHL1, DPP6, EEF1A1, HOMER1, KCNQ3, KDM2A, KDM3A, LRRC4C, MT-ATP6, MT-CO1, MT-CO2, MT-CO3, MT-CYB, MT-ND1, MT-ND2, MT-ND3, MT-ND4, MT-ND4L, MT-ND5, NLGN1, NRG1, P4HA1, PDK1, PEG3, RAPGEF4, RLF, RPL10, RPL39, RPL5, SHC3, SLC2A3, STMN1, TMSB10, TMSB4X, ZNF654

Column: 41467_2026_76837_MOESM4_ESM.xlsx-Fig_6-Figure_6A_B_DE_expression_in_Astrocytes
Genes (37): ARHGAP29, BDNF, CCN2, CD44, CELF4, COTL1, CRIM1, DCX, EIF2AK2, ELAVL4, GLIS3, GPC5, IFI44, IFI44L, IFI6, INA, KCNH7, MT-ND3, MTMR7, MYT1L, NCAM1, NRXN1, PAK5, PARP14, PKIA, PLCG2, RASSF8, SAMD4A, SCN3A, SPOCK3, STAT1, STMN2, TGFBR2, TXNDC16, VCL, VIM, XKR4
